Paper: PMC11655028
Source: Rummagene, which extracts columns of genes from supplementary tables. Genes are given as human symbols even where the study used another organism, and not in the table's order.

Column: dmm-17-050716-s1.pdf-1-Unnamed_0
Genes (46): AKT1, CAMK2D, CAMK4, CDK5, CDK6, CDK9, CHUK, DYRK1A, EIF2AK2, EPHA2, EPHB4, HK2, IKBKB, IKBKG, IPMK, IRAK1, MAP2K1, MAP2K3, MAP3K1, MAP3K14, MAP3K21, MAPK11, MAPK14, MAPK3, MAPK8, MAPK9, MET, MKNK1, MST1R, PAK1, PDK1, PRKACA, PRKCD, PRKCE, PRKCZ, PTK2, RAF1, RET, RIPK2, ROCK1, ROR1, RPS6KA5, SRC, TBK1, TYK2, TYRO3

Column: dmm-17-050716-s1.pdf-2-Unnamed_0
Genes (41): ACVR1C, AKT1, CAMK2D, CAMK4, CDK5, CHUK, DYRK1A, EPHB4, FGFR2, HK2, IKBKB, IKBKG, IPMK, IRAK1, IRAK4, JAK1, MAP2K1, MAP2K3, MAP3K1, MAP3K14, MAP3K3, MAPK11, MAPK14, MAPK3, MAPK8, MAPK9, MKNK1, NEK6, PAK2, PDK1, PRKACA, PRKCD, PRKCE, PRKCZ, PTK2, RET, RIPK2, ROCK1, ROR1, TYK2, TYRO3

Column: dmm-17-050716-s1.pdf-3-Unnamed_0
Genes (28): BMPR1A, CAMK2D, CHUK, EGFR, EPHB4, ERBB2, ERBB3, IKBKB, IRAK1, MAP2K1, MAP2K3, MAP2K4, MAP3K21, MAPK14, MAPK3, MET, MST1R, PDK1, PIK3CB, PLK4, PRKCA, PRKCZ, PTK2, RAF1, RIPK3, SRC, TBK1, TYRO3

Column: dmm-17-050716-s1.pdf-5-Unnamed_0
Genes (7): ANGPTL4, CAPRIN2, PHETA2, SCEL, SERPINE2, SPOCD1, VSTM2L

Column: dmm-17-050716-TableS2.xlsx-Sheet1-Upstream_Regulator
Genes (179): AGT, AKT1, ANGPT2, ARNT2, BDNF, BHLHE40, BMP10, BMP2, BMP4, BMX, BRD4, BTK, C5, CAMK4, CCL11, CCL20, CCL5, CCN2, CD40LG, CDK5, CDK9, CDKN2A, CEBPA, CEBPD, CHUK, CNTF, CSF1, CSF2, CTF1, CTNNB1, CXCL12, CXCL8, DCLK1, EDN1, EGF, EGR1, EIF2AK2, EP300, EPAS1, EPHB1, EPHB4, ESRRA, ETS1, FEV, FGF2, FGFR1, FOXC1, FOXC2, GATA1, GATA2, GDF2, GDF9, GDNF, GH1, HDGF, HGF, HIF1A, HNF1A, IFNA2, IFNA4, IFNG, IGF1, IKBKB, IKBKG, IL12A, IL13, IL15, IL17A, IL18, IL1A, IL1B, IL2, IL20, IL21, IL22, IL23A, IL27, IL3, IL33, IL36A, IL4, IL5, IL6, IL7, IPMK, IRF1, IRF7, JAG1, JAK1, JAK2, JUN, KITLG, KLF6, LEP, LIF, LTA, MAP2K1, MAP2K3, MAP2K6, MAP3K1, MAP3K14, MAP3K8, MAPK11, MAPK14, MAPK3, MAPK8, MAPK9, MDK, MEF2D, MET, MKNK1, MRTFA, MRTFB, MST1R, NFAT5, NFIC, NFKB1, NFKBIA, NGF, NOTCH3, NPM1, NRG1, NTF4, NUPR1, OSM, PDGFB, PDGFC, PDK1, PGF, PRKCB, PRKCD, PRKCE, PRKCQ, PRKCZ, PRKD1, PRL, PTK2, RAF1, RELA, RIPK2, RIPK3, ROCK1, ROR1, SIM1, SMAD3, SMARCA4, SMARCB1, SP1, SPHK1, SPI1, STAT1, STAT3, STAT4, TBK1, TCF3, TCF7L2, TEAD2, TEAD3, TGFB1, TGFB2, TGFB3, THPO, TNF, TNFSF11, TNFSF12, TNFSF13B, TNFSF14, TNFSF15, TNFSF9, TP53, TWIST1, TYK2, VEGFA, VEGFC, VEGFD, WNT1, WNT3A, ZBTB10, ZEB1

Column: dmm-17-050716-TableS7.xlsx-Sheet1-Gene_ID
Genes (721): ABCC9, ABI3BP, ACBD7, ACSL5, ACTA2, ACVR1C, ACVRL1, ADAM12, ADAM33, ADAMTS1, ADAMTS10, ADAMTS12, ADAMTS14, ADAMTS2, ADAMTS4, ADAMTS5, ADAMTS7, ADGRA2, ADGRB2, ADGRL2, ADGRL4, AEBP1, AGTR1, AK5, AK9, AKR1C1, ALDH1A3, ALDH1L2, ALPK2, ALPL, ALX1, AMPH, ANGPTL2, ANGPTL4, ANKRD1, ANPEP, ANTXR1, ANXA6, APBA1, APBA2, APCDD1L, APLP1, APOE, AQP3, ARHGAP22, ARHGAP24, ARHGAP6, ARHGEF25, ARL10, ARMCX2, ARSI, ASAP3, ATL2, ATOH8, ATP10A, ATP8B2, ATP8B3, AZIN2, B3GNT7, B4GALNT1, BAALC, BAMBI, BASP1, BCAT1, BEND6, BEX1, BEX3, BEX4, BGN, BHMT2, BICC1, BMERB1, BMP1, BMP8A, BNC1, BNC2, BNIP3, BOC, BTG1, C11orf96, C14orf132, C15orf62, C1R, C1S, C3orf70, CACHD1, CACNA2D1, CACNA2D3, CALB2, CALD1, CALHM5, CAMK1, CAPRIN2, CBR1, CCBE1, CCDC102B, CCDC149, CCDC74B, CCDC80, CCN2, CCN4, CD248, CD40, CD79A, CD9, CDH11, CDH13, CDH2, CDK14, CEP112, CERCAM, CGREF1, CHI3L1, CHRDL1, CHST3, CHSY3, CLDN1, CLDN14, CLDN16, CLDN3, CLDN4, CLDN9, CLEC11A, CLIC5, CLMP, CLTCL1, CLU, CMKLR1, CMPK2, CNN1, CNRIP1, COL16A1, COL18A1, COL1A1, COL1A2, COL3A1, COL4A1, COL4A2, COL5A1, COL5A2, COL5A3, COL6A1, COL6A2, COL6A3, COL7A1, COL8A1, COLEC12, COMP, CORO2B, CPE, CPEB1, CPQ, CPT1C, CREB3L1, CREB3L4, CRIP2, CRISPLD2, CRLF1, CRYAB, CRYBG2, CSF3, CSPG4, CTHRC1, CTSF, CTSK, CXCL12, CXCL16, CXCL8, CYGB, CYP1A1, CYP1B1, CYP27A1, CYP4F3, DAAM2, DACT1, DACT3, DBN1, DCLK2, DCN, DCUN1D4, DDR2, DDX3Y, DEGS1, DGKI, DHRS3, DHRS9, DIP2C, DIXDC1, DKK3, DLG4, DLX1, DLX2, DOCK10, DOK5, DPYSL2, DPYSL3, DPYSL4, DSEL, DUSP10, DYRK3, EBF1, EBF3, ECHDC3, EDIL3, EDNRA, EFEMP1, EFEMP2, EFS, EGFLAM, EIF1AY, ELF3, ELFN1, ELOVL4, EMILIN1, EMILIN2, EML1, EN1, ENG, ENOX1, ENPP2, ENTPD3, EPDR1, EPGN, EPHA4, EPSTI1, ERBB3, ERMN, EVC2, EVL, FADS2, FAM180A, FAM20C, FAM219B, FAM3C, FAP, FBLN1, FBLN2, FBLN5, FBLN7, FBN1, FBXL7, FBXO17, FBXO32, FCGRT, FERMT2, FGF1, FGF2, FGFR1, FHL1, FHL3, FIBIN, FLI1, FLNC, FLRT2, FMN2, FMOD, FN1, FNDC1, FOLR1, FOXC2, FOXD1, FOXF2, FOXS1, FRAT1, FSTL1, FSTL3, FUOM, FUZ, FYB1, GABBR1, GABRB3, GABRE, GABRP, GAREM2, GAS1, GATA3, GBP2, GBP6, GDF15, GDF5, GDF6, GDNF, GFI1, GFPT2, GGT5, GJA1, GJC1, GLI2, GLIS3, GNAI1, GNB4, GNG11, GPC6, GPR68, GPRC5C, GPX7, GPX8, GRAMD1B, GRAMD1C, GRAMD4, GRB7, GREM1, GRHL1, GRIN2A, GRIN2D, GSTA4, GSTM2, GUCY1A2, GULP1, GYPC, HACD4, HAS1, HECW2, HES2, HEYL, HHIPL1, HID1, HLX, HOXA10, HOXA9, HOXB2, HOXB4, HOXB6, HOXB7, HOXB9, HOXC8, HOXC9, HOXD8, HPGD, HS3ST3A1, HS3ST3B1, HSD17B2, HSPB7, HTR1D, HTRA1, ICOSLG, ID4, IFFO1, IFI44L, IFI6, IFITM2, IGFBP5, IL1R1, IL21R, IL24, IL36B, IL36G, IL6, ILDR1, INSIG1, INSYN1, IQSEC2, IRX2, IRX3, ISLR, ISYNA1, ITGA11, ITGA4, ITGA5, ITGA7, ITGB3, ITGB8, IVNS1ABP, JAM3, JAZF1, JCAD, JDP2, JPH2, KANK4, KCND2, KCNE4, KCNG1, KCNJ15, KCNK15, KDM5D, KIAA1549L, KIAA1614, KIF21B, KIF26B, KIRREL1, KLHL13, KLK10, KLK5, KLK6, KLK7, KLK8, KPNA7, KRABD3, KRTCAP2, KY, LAMA4, LAMB1, LAYN, LCN2, LDHB, LDOC1, LIMS2, LIPH, LMO7, LOC728392, LOX, LOXL1, LOXL2, LPCAT1, LRP3, LRRC15, LRRC17, LRRC3, LRRC32, LTBP2, LTBP3, LUM, LY96, LZTS1, MACC1, MAF, MAFB, MAGEH1, MAOB, MAP1A, MAP7D3, MDFIC, MDK, MEDAG, MEX3B, MFAP2, MFGE8, MGAT4A, MGAT4C, MGMT, MICU3, MMP16, MMP17, MMP19, MMP2, MMP3, MOCS1, MPDZ, MPP4, MRAS, MRC2, MRGPRF, MSC, MUC16, MUC20, MX1, MX2, MXRA5, MXRA8, MYH14, MYL9, NALF1, NDN, NECTIN4, NEFH, NEGR1, NES, NET1, NEXN, NFASC, NFATC1, NHERF1, NID1, NID2, NKAIN1, NKD1, NKD2, NKX1-2, NLGN4Y, NLRP1, NME4, NNMT, NOTCH3, NPR2, NREP, NRG1, NRSN2, NRXN2, NTM, NTN1, NUPR1, NYAP1, OAT, OCLN, OLFM2, OLFML2B, P3H1, P3H3, P4HA3, PALM, PAPPA, PARVB, PCDH1, PCDH18, PCDHGA11, PCDHGC5, PDGFRB, PDK4, PDLIM4, PDPN, PDZRN3, PENK, PHETA2, PI15, PKNOX2, PLAC9, PLEKHB1, PLEKHG4, PLEKHO1, PLPP7, PLPPR4, PLXDC1, PLXND1, PMEPA1, PMP22, PNMA6A, POFUT2, POPDC1, POPDC3, POSTN, POU2F2, POU6F1, PPP1R3E, PRKD1, PRKG1, PRR15L, PRR16, PRRX1, PRRX2, PRSS8, PTGDR, PTGFR, PTGIR, PTPRH, PTPRN, PTX3, PXDN, PYGO1, QPRT, RAB31, RAB37, RAB3IL1, RAB42, RALGPS2, RASD1, RASL10B, RBP4, RBPMS, RCN3, RFLNB, RFTN1, RGMB, RHOQ, RIMKLB, RIN3, RND1, RNF144A, RNF182, RNF212, RNF223, RNF39, RTKN2, RTL5, RTN4RL1, RUNX3, S100A14, S1PR3, SCARA5, SCARF2, SCEL, SCG2, SCG5, SDC2, SDC3, SELENBP1, SELENOM, SEMA3A, SEMA5A, SERPINA9, SERPINE1, SERPINE2, SERPING1, SFRP1, SFRP2, SGCB, SGIP1, SH3PXD2B, SH3RF3, SHANK3, SHC2, SHH, SIPA1L2, SIRPA, SLAIN1, SLAMF8, SLC12A4, SLC15A1, SLC17A9, SLC1A3, SLC22A17, SLC2A10, SLC2A12, SLC2A4, SLC35G1, SLC38A5, SLC39A2, SLC40A1, SLC6A12, SLC6A15, SLFN11, SLIT2, SLIT3, SLITRK6, SMAD7, SMO, SNAI2, SNTB1, SORBS2, SORCS2, SOWAHB, SOX5, SPARC, SPEG, SPINT1, SPOCD1, SPOCK1, SPON2, SPTSSB, SRGN, SRRM3, ST3GAL2, STC2, STEAP1B, STING1, SUGP2, SULF1, SV2A, SYDE1, SYNC, SYNE1, SYT11, TACSTD2, TAGLN, TBCEL, TBX15, TBX2, TBX3, TCF4, TDRD12, TEAD2, TENM3, TFPI, TFPI2, TGFB1I1, TGFB3, TGFBI, THBS2, THY1, TIMP3, TINCR, TJP3, TMCC3, TMEM106A, TMEM119, TMEM121, TMEM200A, TMEM200B, TMEM204, TMEM26, TMEM38A, TMEM47, TMPRSS13, TMPRSS2, TMPRSS4, TMTC1, TNC, TNFAIP6, TNFRSF19, TNS1, TNS2, TOX2, TP53I11, TPM2, TRAFD1, TRPV2, TSHZ3, TSPAN9, TSPYL5, TTC9, TUB, TUSC3, TWIST1, TWIST2, TXNDC15, UCHL1, UPK2, USP9Y, UTY, VCAM1, VCAN, VEGFC, VGLL3, VIM, VPS35L, VSTM2L, VSTM4, VWF, WASF3, WFDC2, WIPF1, WNT5A, XAF1, XYLT1, ZEB1, ZEB2, ZFY, ZNF423, ZNF469, ZNF518B, ZNF667, ZNF677

Column: dmm-17-050716-TableS7.xlsx-Sheet1-Gene_Symbol
Genes (721): ABCC9, ABI3BP, ACBD7, ACSL5, ACTA2, ACVR1C, ACVRL1, ADAM12, ADAM33, ADAMTS1, ADAMTS10, ADAMTS12, ADAMTS14, ADAMTS2, ADAMTS4, ADAMTS5, ADAMTS7, ADGRA2, ADGRB2, ADGRL2, ADGRL4, AEBP1, AGTR1, AK5, AK9, AKR1C1, ALDH1A3, ALDH1L2, ALPK2, ALPL, ALX1, AMPH, ANGPTL2, ANGPTL4, ANKRD1, ANPEP, ANTXR1, ANXA6, APBA1, APBA2, APCDD1L, APLP1, APOE, AQP3, ARHGAP22, ARHGAP24, ARHGAP6, ARHGEF25, ARL10, ARMCX2, ARSI, ASAP3, ATL2, ATOH8, ATP10A, ATP8B2, ATP8B3, AZIN2, B3GNT7, B4GALNT1, BAALC, BAMBI, BASP1, BCAT1, BEND6, BEX1, BEX3, BEX4, BGN, BHMT2, BICC1, BMERB1, BMP1, BMP8A, BNC1, BNC2, BNIP3, BOC, BTG1, C11orf96, C14orf132, C15orf62, C1R, C1S, C3orf70, CACHD1, CACNA2D1, CACNA2D3, CALB2, CALD1, CALHM5, CAMK1, CAPRIN2, CBR1, CCBE1, CCDC102B, CCDC149, CCDC74B, CCDC80, CCN2, CCN4, CD248, CD40, CD79A, CD9, CDH11, CDH13, CDH2, CDK14, CEP112, CERCAM, CGREF1, CHI3L1, CHRDL1, CHST3, CHSY3, CLDN1, CLDN14, CLDN16, CLDN3, CLDN4, CLDN9, CLEC11A, CLIC5, CLMP, CLTCL1, CLU, CMKLR1, CMPK2, CNN1, CNRIP1, COL16A1, COL18A1, COL1A1, COL1A2, COL3A1, COL4A1, COL4A2, COL5A1, COL5A2, COL5A3, COL6A1, COL6A2, COL6A3, COL7A1, COL8A1, COLEC12, COMP, CORO2B, CPE, CPEB1, CPQ, CPT1C, CREB3L1, CREB3L4, CRIP2, CRISPLD2, CRLF1, CRYAB, CRYBG2, CSF3, CSPG4, CTHRC1, CTSF, CTSK, CXCL12, CXCL16, CXCL8, CYGB, CYP1A1, CYP1B1, CYP27A1, CYP4F3, DAAM2, DACT1, DACT3, DBN1, DCLK2, DCN, DCUN1D4, DDR2, DDX3Y, DEGS1, DGKI, DHRS3, DHRS9, DIP2C, DIXDC1, DKK3, DLG4, DLX1, DLX2, DOCK10, DOK5, DPYSL2, DPYSL3, DPYSL4, DSEL, DUSP10, DYRK3, EBF1, EBF3, ECHDC3, EDIL3, EDNRA, EFEMP1, EFEMP2, EFS, EGFLAM, EIF1AY, ELF3, ELFN1, ELOVL4, EMILIN1, EMILIN2, EML1, EN1, ENG, ENOX1, ENPP2, ENTPD3, EPDR1, EPGN, EPHA4, EPSTI1, ERBB3, ERMN, EVC2, EVL, FADS2, FAM180A, FAM20C, FAM219B, FAM3C, FAP, FBLN1, FBLN2, FBLN5, FBLN7, FBN1, FBXL7, FBXO17, FBXO32, FCGRT, FERMT2, FGF1, FGF2, FGFR1, FHL1, FHL3, FIBIN, FLI1, FLNC, FLRT2, FMN2, FMOD, FN1, FNDC1, FOLR1, FOXC2, FOXD1, FOXF2, FOXS1, FRAT1, FSTL1, FSTL3, FUOM, FUZ, FYB1, GABBR1, GABRB3, GABRE, GABRP, GAREM2, GAS1, GATA3, GBP2, GBP6, GDF15, GDF5, GDF6, GDNF, GFI1, GFPT2, GGT5, GJA1, GJC1, GLI2, GLIS3, GNAI1, GNB4, GNG11, GPC6, GPR68, GPRC5C, GPX7, GPX8, GRAMD1B, GRAMD1C, GRAMD4, GRB7, GREM1, GRHL1, GRIN2A, GRIN2D, GSTA4, GSTM2, GUCY1A2, GULP1, GYPC, HACD4, HAS1, HECW2, HES2, HEYL, HHIPL1, HID1, HLX, HOXA10, HOXA9, HOXB2, HOXB4, HOXB6, HOXB7, HOXB9, HOXC8, HOXC9, HOXD8, HPGD, HS3ST3A1, HS3ST3B1, HSD17B2, HSPB7, HTR1D, HTRA1, ICOSLG, ID4, IFFO1, IFI44L, IFI6, IFITM2, IGFBP5, IL1R1, IL21R, IL24, IL36B, IL36G, IL6, ILDR1, INSIG1, INSYN1, IQSEC2, IRX2, IRX3, ISLR, ISYNA1, ITGA11, ITGA4, ITGA5, ITGA7, ITGB3, ITGB8, IVNS1ABP, JAM3, JAZF1, JCAD, JDP2, JPH2, KANK4, KCND2, KCNE4, KCNG1, KCNJ15, KCNK15, KDM5D, KIAA1549L, KIAA1614, KIF21B, KIF26B, KIRREL1, KLHL13, KLK10, KLK5, KLK6, KLK7, KLK8, KPNA7, KRABD3, KRTCAP2, KY, LAMA4, LAMB1, LAYN, LCN2, LDHB, LDOC1, LIMS2, LIPH, LMO7, LOX, LOXL1, LOXL2, LPCAT1, LRP3, LRRC15, LRRC17, LRRC3, LRRC32, LTBP2, LTBP3, LUM, LY96, LZTS1, MACC1, MAF, MAFB, MAGEH1, MAOB, MAP1A, MAP7D3, MDFIC, MDK, MEDAG, MEX3B, MFAP2, MFGE8, MGAT4A, MGAT4C, MGMT, MICU3, MMP16, MMP17, MMP19, MMP2, MMP3, MOCS1, MPDZ, MPP4, MRAS, MRC2, MRGPRF, MSC, MUC16, MUC20, MX1, MX2, MXRA5, MXRA8, MYH14, MYL9, NALF1, NDN, NECTIN4, NEFH, NEGR1, NES, NET1, NEXN, NFASC, NFATC1, NHERF1, NID1, NID2, NKAIN1, NKD1, NKD2, NKX1-2, NLGN4Y, NLRP1, NME4, NNMT, NOTCH3, NPR2, NREP, NRG1, NRSN2, NRXN2, NTM, NTN1, NUPR1, NYAP1, OAT, OCLN, OLFM2, OLFML2B, P3H1, P3H3, P4HA3, PALM, PAPPA, PARVB, PCDH1, PCDH18, PCDHGA11, PCDHGC5, PDGFRB, PDK4, PDLIM4, PDPN, PDZRN3, PENK, PHETA2, PI15, PKNOX2, PLAC9, PLEKHB1, PLEKHG4, PLEKHO1, PLPP7, PLPPR4, PLXDC1, PLXND1, PMEPA1, PMP22, PNMA6A, POFUT2, POPDC1, POPDC3, POSTN, POU2F2, POU6F1, PPP1R3E, PRKD1, PRKG1, PRR15L, PRR16, PRRX1, PRRX2, PRSS8, PTGDR, PTGFR, PTGIR, PTPRH, PTPRN, PTX3, PXDN, PYGO1, QPRT, RAB31, RAB37, RAB3IL1, RAB42, RALGPS2, RASD1, RASL10B, RBP4, RBPMS, RCN3, RFLNA, RFLNB, RFTN1, RGMB, RHOQ, RIMKLB, RIN3, RND1, RNF144A, RNF182, RNF212, RNF223, RNF39, RTKN2, RTL5, RTN4RL1, RUNX3, S100A14, S1PR3, SCARA5, SCARF2, SCEL, SCG2, SCG5, SDC2, SDC3, SELENBP1, SELENOM, SEMA3A, SEMA5A, SERPINA9, SERPINE1, SERPINE2, SERPING1, SFRP1, SFRP2, SGCB, SGIP1, SH3PXD2B, SH3RF3, SHANK3, SHC2, SHH, SIPA1L2, SIRPA, SLAIN1, SLAMF8, SLC12A4, SLC15A1, SLC17A9, SLC1A3, SLC22A17, SLC2A10, SLC2A12, SLC2A4, SLC35G1, SLC38A5, SLC39A2, SLC40A1, SLC6A12, SLC6A15, SLFN11, SLIT2, SLIT3, SLITRK6, SMAD7, SMO, SNAI2, SNTB1, SORBS2, SORCS2, SOWAHB, SOX5, SPARC, SPEG, SPINT1, SPOCD1, SPOCK1, SPON2, SPTSSB, SRGN, SRRM3, ST3GAL2, STC2, STEAP1B, STING1, SUGP2, SULF1, SV2A, SYDE1, SYNC, SYNE1, SYT11, TACSTD2, TAGLN, TBCEL, TBX15, TBX2, TBX3, TCF4, TDRD12, TEAD2, TENM3, TFPI, TFPI2, TGFB1I1, TGFB3, TGFBI, THBS2, THY1, TIMP3, TINCR, TJP3, TMCC3, TMEM106A, TMEM119, TMEM121, TMEM200A, TMEM200B, TMEM204, TMEM26, TMEM38A, TMEM47, TMPRSS13, TMPRSS2, TMPRSS4, TMTC1, TNC, TNFAIP6, TNFRSF19, TNS1, TNS2, TOX2, TP53I11, TPM2, TRAFD1, TRPV2, TSHZ3, TSPAN9, TSPYL5, TTC9, TUB, TUSC3, TWIST1, TWIST2, TXNDC15, UCHL1, UPK2, USP9Y, UTY, VCAM1, VCAN, VEGFC, VGLL3, VIM, VPS35L, VSTM2L, VSTM4, VWF, WASF3, WFDC2, WIPF1, WNT5A, XAF1, XYLT1, ZEB1, ZEB2, ZFY, ZNF423, ZNF469, ZNF518B, ZNF667, ZNF677
